Paper: PMC11529986
Gene lists read by software from the paper's tables and supplementary files (Rummagene). Names were converted to human gene symbols, whatever the organism studied; row order is not kept.

Column: jciinsight-9-167910-s060.pdf-2-ELISA_kits
Genes (9): CCL17, CCL2, CCL22, CCL25, CXCL10, CXCL9, IL17A, IL4, TNF
